Paper: PMC12666992 (part 1 of 3)
Source: Rummagene, which extracts columns of genes from supplementary tables. Genes are given as human symbols even where the study used another organism, and not in the table's order.

Column: GLIA-74-0-s003.xlsx-TABLE_S3-TABLE_S3_PCR_Primer_sequences
Genes (15): C1QC, C3, C4A, CCL5, CX3CL1, CXCL8, IL10, IL1A, IL1B, IL33, IL4, IL6, IPO8, RPLP0, TNF

Column: GLIA-74-0-s003.xlsx-TABLE_S7-TABLE_S7_WGCNA_Modules_x_Genes
Genes (368): ABCA6, ABRAXAS2, ADAM12, AFG2B, AFG3L2, AKAP1, AMD1, AMIGO1, ANKIB1, ANKRD13C, ANXA11, AP4E1, ARAF, ARL10, ARPP19, ASB6, ASF1A, ATG14, ATP1B1, ATP5MC1, ATP5MG, ATP5PB, ATP5PF, BABAM1, BBC3, BCAR1, BCL2L13, BCL7C, BCLAF1, BEND3, BET1, BICD1, BMAL1, BRAP, C12orf57, C17orf58, C22orf39, CAVIN3, CBX3, CCDC12, CCDC85B, CCT7, CD1B, CD1C, CDC42EP4, CDK7, CDKN2A, CEBPZ, CEP43, CEP97, CGAS, CHCHD3, CHEK2, CHLSN, CHMP5, CLDN1, CLPX, COL6A1, COL6A2, COL6A3, COMMD3, COPS9, COPZ1, COQ5, COQ6, COX5A, CS, CSRNP2, CUEDC2, CUL2, CXXC5, CYB5B, CYBA, CZIB, DARS2, DCAF1, DCK, DCSTAMP, DHRS9, DIMT1, DIRAS2, DNAJC21, DNAJC5B, DNPEP, DNPH1, DTD2, DUSP7, E2F7, EFHD2, EIF2D, ELF1, ELK4, ELOC, EMC2, EMC4, EMC7, EMC8, EMG1, ENSA, EPB41L2, EPC1, ERCC5, ERV3-1, EXOC6, FADD, FAM133B, FAM151B, FANCF, FASN, FASTKD4, FAU, FBXO48, FDFT1, FDPS, FH, FUZ, GALNT7, GART, GATAD2B, GDI2, GNL3, GRHPR, GRWD1, GTF2E1, H3-3B, H4C8, HDHD5, HEATR5B, HIBCH, HMCES, HNRNPLL, HNRNPUL2, HPGD, HSD17B12, HSPD1, HYAL2, ICE2, IER5, IL6R, ILF2, IMPA1, INKA2, INO80, INTS6L, JAK2, KARS1, KAT2B, KAT8, KCNE1, KCNK13, KIF2A, KIFAP3, KRABD5, LAMTOR2, LGALS2, LIAS, LPL, LRRC8C, LST1, MAN1A1, MAP3K4, MAP4K3, MAPK9, MBNL1, MCCC2, MED11, MED17, METTL25B, MFN2, MIB1, MLF2, MMGT1, MPZL3, MRPL13, MRPL32, MRPL54, MRPS33, MSL2, MTHFD1, MVD, MYDGF, MYNN, MYO1D, NABP2, NAXE, NDUFB2, NDUFB8, NDUFC2, NDUFS5, NFE2L3, NFKBIL1, NME1, NOB1, NPTN, NQO2, NUDT4, NUP160, NUTF2, OCIAD1, ODF2L, OGDH, OPA3, P3H2, PAICS, PAPSS1, PARM1, PDE12, PELO, PFN1, PGAP2, PGGT1B, PHLDA2, PIGF, PIK3R4, PLPP5, PNMA1, POLA1, POLE4, POLM, POLR3E, POP1, PPA1, PPFIBP1, PPM1G, PPP2R5C, PRDX5, PRDX6, PRKRA, PRPF4, PRPS1, PRRG1, PRRG4, PSIP1, PSMA3, PSMB9, PSMD1, PSMD12, PTGER2, QTRT1, RAB15, RAB2B, RAB39A, RAB3GAP1, RAB5IF, RAP1GAP2, RARS1, RBL1, RBM19, RBM43, RFC2, RILP, RMI1, RNASEH1, RNF11, RNF19A, ROMO1, RPL13, RPL19, RPL23, RPL24, RPL32, RPL37, RPL37A, RPL9, RPRD1A, RPS3, RPS6KB1, RPSA, RXYLT1, SACS, SAP18, SART1, SBNO1, SCAF11, SCAMP1, SCOC, SDAD1, SEH1L, SEPHS1, SEPTIN7, SF3B5, SH3BGRL3, SH3GLB1, SIGLEC15, SLC1A5, SLC25A20, SLC30A3, SLC35A3, SLC39A6, SLC4A7, SLCO4A1, SMC5, SMIM19, SOBP, SP4, SPAG7, SPATA25, SPCS1, SPG11, SPSB1, SREK1IP1, SRSF10, STEAP4, STOML1, SUGT1, SUPT16H, SYAP1, SYNCRIP, TAF11, TAF1D, TASP1, TBCA, TBCB, TBKBP1, TDRD3, TES, THAP11, THAP6, THG1L, TIA1, TIMM50, TM7SF2, TMCO4, TMED1, TMEM115, TMEM121B, TMEM205, TMEM43, TMEM68, TNFRSF4, TNFRSF9, TRADD, TRAF2, TRAF4, TRAPPC3, TRIM13, TRIM5, TRIP10, TRMT61A, TSC22D3, TSLIG3B, TSNAX, TWF2, TXN2, TXNDC15, UBA52, UBE2E3, UBE2W, UBR1, UCHL5, USP1, USP21, USP53, USP7, UTP14A, VRK1, WDR75, XPR1, YPEL4, YWHAE, ZBTB46, ZC3H14, ZNF148, ZNF189, ZNF195, ZNF770, ZNF787, ZNF839

Column: GLIA-74-0-s003.xlsx-TABLE_S7-Unnamed_1
Genes (992): ABCB7, ABCC4, ABCD3, ABCE1, ABHD10, ABHD2, ACADM, ACAT2, ACKR5, ACOT13, ACOT2, ACP1, ACSL3, ACTA2, ACTR1B, ACTR2, ACTR3, ACVR2A, ADK, ADM2, ADPRS, AGFG1, AGGF1, AGL, AGO1, AGPS, AHCYL1, AHNAK, AHRR, AIMP1, AIP, AKAP11, AKT3, ALCAM, ALDH1L2, ALDH3A2, ALDH5A1, ALG1, ALG14, ALG8, ALKBH7, AMY2B, ANAPC4, ANGEL1, ANKRD28, ANP32E, ANTKMT, ANXA2, AP3S1, API5, APOBEC3C, APOE, APOL6, APOOL, APTX, ARHGAP15, ARHGAP5, ARHGEF3, ARK2N, ARL14EP, ARL6IP5, ARL8B, ARMC10, ARPC4, ARSD, ASCC3, ASCL2, ASPH, ASPHD2, ASPNAT, ATF4, ATG3, ATP11B, ATP13A3, ATP2B2, ATP5F1A, ATP5F1C, ATP5MC2, ATP5MC3, ATP5MJ, ATP5MK, ATP6AP2, ATP6V1A, ATP8A1, ATPAF1, ATRAID, ATXN10, ATXN3, AXIN1, B3GALNT2, B3GALT6, BACH1, BAG1, BANF1, BCAP31, BCAS2, BCL11A, BIN1, BLOC1S2, BLOC1S6, BORCS5, BPNT2, BRAT1, BRI3BP, BTAF1, BTBD1, BUD31, BZW1, C1orf216, C1orf52, C3orf18, C8orf33, CALM2, CANX, CAPN2, CAPZA2, CARF, CASK, CAVIN1, CBFB, CBR3, CBR4, CCDC43, CCDC47, CCDC50, CCDC90B, CCNG1, CCNY, CCPG1, CCSER2, CCT2, CCT8, CD101, CD109, CD36, CD47, CD58, CD63, CDA, CDC123, CDC50A, CDC73, CDH23, CDK2AP1, CDK5, CDKN1A, CDKN2B, CDR2L, CDS2, CEBPA, CEBPG, CEP112, CEP83, CEPT1, CFAP97, CGGBP1, CHD9, CHI3L1, CHMP1B, CHMP2A, CHMP7, CHUK, CIAO1, CIAPIN1, CLEC12A, CLN8, CLTA, CLTB, CLU, CMC1, CMC2, CMPK1, CMTM4, CNBP, CNIH3, CNOT7, COA4, COA6, COASY, COG5, COL9A2, COMMD6, COPG2, COPS2, COPS8, COQ10B, COQ4, COX18, COX4I1, COX5B, COX7A2, COX7C, CPSF3, CRIPT, CSDE1, CSNK1A1, CSTF1, CTBS, CTCF, CTDNEP1, CTNND1, CUTA, CWF19L1, CXCR2, CYB561A3, CYB5A, CYB5D2, CYCS, CYP4V2, DAGLA, DBI, DCAF10, DCAF13, DCTD, DCXR, DDB2, DDI2, DDX1, DEAF1, DECR1, DENND1B, DENR, DESI2, DHRS4, DHX15, DHX36, DIPK2A, DIS3, DLD, DMTF1, DNAJB11, DNAJB14, DNAJC10, DNAJC24, DNAJC25, DNM1L, DOCK6, DOK1, DPH5, DPP8, DSTN, DTX4, DUSP23, DYNC1LI1, DYRK3, EBP, ECSIT, EDA2R, EEA1, EED, EFR3A, EFR3B, EIF1, EIF2A, EIF2AK3, EIF3M, EIF4A2, EIF4E3, EIF4EBP1, EIF4G2, EIF5, EIF6, ELOB, ELOF1, EMC6, ENDOG, ENTHD1, EOGT, EOLA2, ERAP2, ERI2, ERLIN2, ESD, ETFDH, EVI2B, EXOSC4, EXOSC8, FAABTP, FAIM2, FAM107B, FAM120AOS, FAM3C, FANCE, FAR1, FAS, FASTKD1, FASTKD2, FBP1, FBXO22, FBXO28, FBXW11, FBXW5, FDXR, FGD6, FGR, FHOD1, FIG4, FKBP1A, FKBP3, FLAD1, FLRT2, FNDC3A, FNIP1, FNTA, FOXK2, FOXN3, FRY, FSTL3, FUNDC2, FXN, FZD7, G0S2, G2E3, GABARAPL2, GABPB1, GALNT1, GCA, GDF15, GET1, GFM1, GFPT1, GGCT, GGCX, GGTA1, GHITM, GID8, GLIPR1, GLRX2, GLUD1, GM2A, GMPR2, GOLPH3, GOLT1B, GPBP1L1, GPD1L, GPX4, GSPT1, GSR, GTF2A2, GTF2B, GTF3A, GTF3C3, GTF3C6, GTPBP8, HACD2, HACE1, HAPSTR1, HCFC2, HDHD2, HEATR1, HECTD1, HES6, HIGD1A, HIGD2A, HINT3, HMGN1, HMGN3, HNRNPA0, HNRNPA2B1, HNRNPD, HOOK3, HPS5, HRK, HSPB1, HSPE1, HTATIP2, IDI1, IGSF3, IGSF6, IL1R1, IL1RAP, IL27RA, IMP3, IMPACT, INIP, INPP1, INTS10, INTS2, INTS6, IPO7, IRF2BPL, IRS2, ISCU, ISOC1, ISYNA1, ITGA7, ITGAV, ITGB1BP1, ITPA, KATNAL1, KCMF1, KCNE3, KCTD9, KDM5B, KEAP1, KIF21A, KLHDC10, KLHL12, KLHL3, KLHL7, KPNA1, KPNA4, KRR1, LACTB2, LAGE3, LAMTOR5, LARP4B, LARS1, LDLRAP1, LIN7C, LMBR1, LMBRD1, LOXL3, LPCAT2, LRP5, LRPPRC, LRRC47, LRRC58, LSM4, LTN1, LTV1, LYPLA1, MAF1, MAGT1, MAP2K4, MAP3K2, MAP3K5, MAP4K4, MAPKAPK5, MAPRE1, MARS2, MAT2B, MATK, MCUR1, MDFIC, MDH1, MEAF6, MED10, MED18, MED31, MED4, MEF2A, METAP1, METAP2, METTL8, MFF, MFHAS1, MFN1, MFSD6, MGAT2, MGST1, MIEF1, MIER3, MIMS1, MKLN1, MMADHC, MOB1A, MOB1B, MOSPD1, MPDU1, MPG, MRAS, MRFAP1, MRPL12, MRPL16, MRPL2, MRPL34, MRPL47, MRPS12, MRPS15, MRPS23, MRPS25, MRPS27, MRPS30, MRPS6, MT-ATP8, MT-ND3, MT-ND4L, MTCH2, MTDH, MTFMT, MTFR1, MTHFD1L, MTLN, MTPN, MTREX, MTURN, MTX2, MZT1, N4BP3, NAA20, NAA35, NAA50, NAGPA, NARS1, NCAM1, NCBP2, NCK1, NDFIP1, NDUFA1, NDUFA5, NDUFAF6, NDUFB1, NDUFB11, NDUFB3, NDUFB5, NDUFB7, NDUFB9, NDUFS3, NDUFS4, NDUFS7, NDUFV3, NECAB3, NETO2, NFATC3, NFU1, NIF3L1, NIPA2, NIPSNAP3A, NKRF, NMI, NMT2, NNT, NOA1, NOL11, NPM1, NQO1, NT5C3A, NTMT1, NUCKS1, NUDT16L1, NUDT5, NUS1, OLFM2, OPA1, OSBPL3, OSBPL8, OSGIN2, OST4, OSTC, PABPC1, PADI4, PAFAH1B2, PAIP1, PAK1, PALB2, PALS1, PANK3, PAQR8, PARP11, PCBD2, PCMTD1, PCNA, PCNP, PDCD2, PDCD6IP, PDHX, PDIK1L, PDLIM4, PDLIM5, PEBP1, PEX19, PEX2, PEX26, PFDN1, PFDN4, PFDN6, PGBD5, PGLS, PGM2L1, PHAX, PHB1, PHLDA3, PHLPP2, PIGX, PIGZ, PIK3CA, PIK3CG, PIM3, PITX1, PLBD1, PLCL1, PLEKHA8, PLRG1, PMEPA1, PMVK, PNPLA8, POLDIP2, POLG2, POLR2B, POLR2K, POLR3K, POMP, POP4, POP7, PPAT, PPIL3, PPIP5K2, PPM1A, PPM1D, PPP1CC, PPP1R12A, PPP2CB, PPP2R2A, PPP2R2D, PPP2R3C, PPP2R5E, PPP3CB, PPP4R2, PPP4R3A, PPT1, PRADC1, PRDX1, PRDX3, PREP, PRKACB, PRKAR1A, PRKAR2A, PRKD3, PROC, PRXL2A, PRXL2B, PSAT1, PSMA1, PSMA7, PSMD10, PSMD14, PSME3, PSMG1, PTAR1, PTBP3, PTDSS1, PTER, PTMS, PTPMT1, PTPN11, PTPN13, PTRHD1, PURA, PURB, PXN, PYCARD, PYROXD1, QNG1, QRSL1, RAB10, RAB18, RAB3D, RAD1, RAD18, RAD21, RAD23B, RALB, RALGPS1, RAN, RANBP2, RAP1A, RAP1GAP, RASAL2, RASGEF1B, RASGRF1, RBFOX2, RBM26, RBM3, RBMX, RCL1, RDH10, RDX, REEP3, REST, RET, RETREG2, RGS12, RHEB, RHOA, RIOK3, RIPK2, RNF14, RNF167, RNF170, RNF24, RNF5, RNMT, RO60, RPF1, RPL10A, RPL13A, RPL15, RPL17, RPL21, RPL22, RPL35A, RPL5, RPL7A, RPLP1, RPP14, RPS13, RPS14, RPS16, RPS19, RPS2, RPS20, RPS23, RPS3A, RPS6KA3, RPS8, RPS9, RRM2B, RRN3, RRP1, RSBN1, RSL24D1, RSPH3, RSRC1, RTKN, RUFY3, RWDD1, RYBP, SACK1G, SACM1L, SANBR, SARDH, SC5D, SCN9A, SDC1, SDHAF4, SDHB, SDHC, SDHD, SENP2, SEPTIN11, SERGEF, SERINC1, SERINC3, SERTAD1, SESN1, SET, SETD3, SFMBT2, SFT2D2, SGCB, SGK1, SGK3, SH3BGRL, SH3BP5, SIL1, SLC12A2, SLC16A1, SLC20A1, SLC25A11, SLC25A16, SLC25A26, SLC25A3, SLC25A40, SLC25A45, SLC25A5, SLC30A5, SLC33A1, SLC35E3, SLC36A4, SLC38A6, SLC39A10, SLC39A9, SLC3A2, SLC44A1, SLC49A3, SLC4A8, SLC6A12, SLC7A5, SLC9D1, SLK, SMAD5, SMDT1, SMIM15, SMYD3, SNAPC2, SNAPC5, SNX4, SOCS5, SOD1, SOWAHC, SPARC, SPATA18, SPATA20, SPCS2, SPECC1, SPINT1, SPIRE1, SPN, SPPL2A, SPRED1, SPRTN, SPRYD7, SQSTM1, SREK1, SRGAP1, SRP72, SRP9, SRSF1, SRSF3, SSU72, ST13, ST14, STAG1, STAM2, STARD7, STMP1, STOML2, STXBP1, STXBP5, STYX, SULT1C2, SUMF1, SYNGR2, SYNJ2BP, SYTL1, TADA3, TAF13, TANGO6, TATDN3, TAX1BP1, TAX1BP3, TBC1D30, TBL1XR1, TCEA1, TCP1, TFAM, TFEB, TFEC, THAP12, THEM6, TIGAR, TIMM10, TIMM17A, TIMM8B, TIMMDC1, TIPE1, TIPRL, TLK1, TM2D1, TM9SF2, TM9SF3, TMBIM4, TMED10, TMED5, TMED8, TMEM106B, TMEM123, TMEM126B, TMEM135, TMEM138, TMEM14C, TMEM160, TMEM168, TMEM170A, TMEM179B, TMEM203, TMEM243, TMEM273, TMEM33, TMEM38B, TMEM42, TMEM64, TMEM87A, TMX1, TMX2, TMX3, TMX4, TNFRSF10B, TNFSF14, TNIP2, TNPO1, TOB1, TOMM40, TOP2B, TP53RK, TPK1, TPMT, TPT1, TRAF3, TRAF3IP3, TRAK2, TRAM1, TRAPPC6A, TRAPPC6B, TRIM24, TSEN15, TSFM, TSKU, TSPAN33, TSPO, TTC19, TTC3, TTC33, TTL, TUFM, TXNDC17, TXNL4A, TXNRD1, TXNRD3, TYW3, UBAC1, UBALD1, UBE2D2, UBE2D3, UBE2G1, UBE2J1, UBE2N, UBL3, UBR3, UBTD2, UBXN8, UFC1, UGDH, UGGT2, UHMK1, UIMC1, UQCRFS1, UQCRH, UQCRQ, URI1, UROS, USP12, USP30, USP48, USP8, UTP15, UTP20, UTP25, VAMP3, VARS1, VBP1, VCL, VDAC1, VDAC3, VMA21, VPS54, VWCE, WASL, WDFY1, WDR12, WDR36, WDR41, WDR83, WTIP, XBP1, XRCC5, YBX3, YIPF4, YTHDC2, YWHAQ, YWHAZ, YY1, ZBED5, ZBTB1, ZBTB14, ZBTB24, ZBTB33, ZBTB41, ZC3H12C, ZDHHC14, ZDHHC21, ZFP3, ZFR, ZFYVE16, ZHX1, ZMAT2, ZMAT3, ZMPSTE24, ZNF117, ZNF219, ZNF316, ZNF350, ZNF382, ZNF431, ZNF44, ZNF470, ZNF510, ZNF562, ZNF570, ZNF593, ZNF654, ZNF664, ZNF677, ZNF736, ZNF804A, ZNF805, ZNF808, ZNF91, ZNRF1, ZNRF2, ZRANB1

Column: GLIA-74-0-s003.xlsx-TABLE_S7-Unnamed_2
Genes (227): ABCA3, ADAM17, ADAT2, AKAP8, APEH, APOL2, ARCN1, ARMC6, ARPC5L, ATP10D, BAG4, BCOR, BEAN1, BLZF1, BOD1, CARHSP1, CBX4, CCAR1, CDC40, CDK6, CEP290, COG8, COPS6, CRABP2, CSNK2A1, CSPG4, CSRP1, CSRP2, CTDP1, DCLRE1B, DDA1, DDX19A, DDX31, DEPP1, DERL1, DGUOK, DHX30, DIXDC1, DLST, DNAJB5, DNAJB6, DNAJC2, DNAJC30, DPM1, DRAP1, DUS1L, EEF2, EIF2B5, EIF3I, EIF5A, ELOVL6, ERBB2, ERO1B, EXOSC5, FAM131B, FGFRL1, FILIP1L, FYN, GEM, GMNN, GOLM1, GORASP1, GPATCH4, GPC4, GRPEL1, GTF3C2, HARS1, HDAC1, HGH1, HIC2, HMGA1, HNRNPDL, HNRNPH3, HNRNPR, HSP90AB1, HSPA13, HSPB7, HYOU1, IFI16, IL18BP, IL1RN, IMMT, INTS9, ITGB2, KCNJ2, KCTD15, KDM6A, KHK, KIAA0753, KIF22, KMT2E, KPNA2, KRI1, LARP4, LIMA1, LMO4, LSM7, MAP1A, MECR, MRPL19, MRPL22, MRPS34, MSI2, MTCL2, MYBBP1A, MYL12B, MYO1E, NAPB, NCAPH, NCBP1, NEDD9, NELFA, NF2, NFE2L1, NHP2, NHSL3, NOC2L, NOLC1, NRIP3, NUP153, NUP54, OLA1, PACSIN2, PFKP, PIDD1, PIEZO1, PIN1, PMM1, POLE3, POLR1A, POLR2E, POLR2H, POLR3GL, POLR3H, PRDM11, PRKACA, PRKDC, PSMB7, PSMC3, PSMC5, PSTPIP1, PTPA, PTPN18, PTPN6, PUS1, PVR, RBM15, RBM25, RCAN1, RCCD1, RGS3, RHBDF1, RNF126, RNF4, RPL11, RPL18A, RPL23A, RPL26, RPL29, RPL3, RPL31, RPS11, RPS18, RRAD, RRP12, RRP8, RSBN1L, RTCB, SDF4, SEC62, SEC63, SEMA7A, SESN3, SF3A3, SFPQ, SHC4, SHFL, SLBP, SLC1A2, SLC1A4, SLC24A1, SLC26A2, SLC35A4, SMAP2, SMARCC1, SMCHD1, SNIP1, SNRPD2, SP2, SRPRA, SRPRB, SSB, STIP1, SURF2, SYP, TAGLN2, TAPBPL, TEX10, THOP1, TMEM102, TMEM161A, TMEM80, TOMM34, TP53, TRAPPC4, TRIM66, TRMT61B, TTC9C, TXLNB, UBA7, UBC, UBE2O, UBL5, UBXN6, UFD1, UPF2, UQCC5, WDR5, WRN, ZBTB7C, ZDHHC9, ZFAND3, ZNF227, ZNF385A, ZNF407, ZNG1A, ZRANB2

Column: GLIA-74-0-s003.xlsx-TABLE_S7-Unnamed_3
Genes (401): ABLIM1, ACAD10, ACAP3, ACTMAP, ADCK1, ADNP2, AFAP1, AKAP13, ALDH18A1, ALMS1, ANAPC13, ANAPC2, ANKLE2, ANKRD44, ANKS3, ANLN, AOAH, APEX2, APOBEC3A, ARFGAP2, ARFRP1, ARHGEF2, ARID2, ARID5B, ASF1B, ASPM, ASXL1, ATAD5, ATP2A2, B4GALT7, BAIAP2, BAZ1B, BICRAL, BOD1L1, BRAF, BRCA1, BRD8, BST2, BTN3A2, BTN3A3, BUB1, BUB1B, C1orf21, C2CD2L, CACNB1, CALCOCO1, CARMIL2, CARS2, CCAR2, CCDC22, CCL8, CCNA2, CCNB1, CCNF, CCNK, CD2, CD247, CD300C, CD3E, CD3G, CDC42SE1, CDCA2, CDCA5, CDK11B, CDK12, CDKN2C, CDR2, CDT1, CENPP, CENPT, CEP250, CEP55, CES3, CHD7, CHST12, CIT, CLP1, COA1, COX19, CSPP1, CTU1, CYB561D1, CYTH4, DBNL, DCHS1, DCTN2, DCTN3, DDHD2, DDX42, DENND4A, DHCR24, DHDDS, DISC1, DLGAP4, DLGAP5, DNM1, DOCK5, DOCK8, DPF2, DPH7, DTL, DYNC2I1, E2F1, E2F2, EDC3, EDC4, ELF2, ELL2, EMD, ENAH, EOMES, EPB41L1, EPHA1, EPS15L1, ERC1, ESCO2, EZR, F5, FADS2, FAM20B, FANCA, FBXO38, FEN1, FICD, FKBP4, FLOT1, FMNL2, FOXK1, FRA10AC1, FRMD8, FRS3, FXR1, GALNT2, GATA3, GBP5, GIMAP7, GIT1, GLIS3, GLT8D1, GMPR, GOLGA2, GPAA1, GPATCH8, GRAP2, GSTO1, GTSE1, H1-2, H1-3, H1-4, H1-5, H2AC11, H2AC13, H2AX, H2BC11, H2BC13, H2BC15, H2BC18, H2BC21, H2BC5, H4C16, HCFC1, HCLS1, HCST, HDAC7, HECTD2, HIRIP3, HJURP, HLA-DQA2, HMGN2, HMMR, HSPA1A, IFFO2, IFT172, IGFBP2, IGSF21, IK, IKZF4, IL2RB, ILF3, ING3, INO80E, INPP5E, IP6K2, IQGAP3, KHDC4, KIF11, KIF18B, KIF20A, KIF2C, KIF4A, KIFC1, KLHL18, KMT5C, KNL1, KPNA6, LAS1L, LIG1, LMAN2, LMNB1, LPIN3, LRRC75B, LRSAM1, LTBP2, MAN1B1, MAP2K3, MAP3K3, MAP4K1, MAPKAPK3, MASTL, MBD5, MBOAT7, MCM7, MELK, METTL22, MGAM, MICB, MINDY1, MKI67, MMP7, MN1, MNDA, MRTFA, MSN, MSTO1, MT1A, MT1F, MT1G, MT1H, MT1X, MT2A, MTMR9, MTOR, MVP, MYBL2, MYO1F, NAB1, NADSYN1, NASP, NCAPD2, NCAPG2, NCAPH2, NFATC1, NFIC, NHLRC3, NKG7, NLRP1, NLRP3, NOMO1, NOMO2, NPIPB4, NPRL2, NR1D1, NSD2, NUP210, OGG1, ORC1, OSBPL9, OSER1, PAF1, PASK, PCID2, PDPN, PHETA1, PHF13, PHF5A, PHKB, PILRB, PKMYT1, PLCB2, PLEK2, PNISR, PNPO, POLE, POLR2A, POLR3A, POMGNT2, PPP1R8, PPP6R1, PPRC1, PRF1, PRPF8, PRR11, PSD4, PTBP1, PTPN7, PTPRF, PTPRJ, PYCR2, RAD51B, RAD54L, RAPGEFL1, RBM12, RBM22, RC3H1, RFX7, RHOB, RHOF, RIOK1, RRM2, RUBCN, RUVBL2, S100A8, SAFB, SAFB2, SAMHD1, SCAF1, SCRN1, SEL1L3, SF1, SF3A1, SF3B2, SH2B2, SH3BP5L, SHCBP1, SHMT2, SIKE1, SIPA1L3, SKIC2, SLC17A9, SMARCA2, SMARCA4, SMARCD2, SNRNP25, SNX25, SNX5, SP140L, SPATA13, SPATS2L, SPINDOC, SPPL2B, SRRT, SRSF11, STAT5A, STIL, SUPT5H, SURF4, TAF1, TBX21, TCEAL4, TCF19, TCIRG1, TELO2, TFIP11, THEMIS, TICRR, TIE1, TIMELESS, TK1, TMED2, TMEM107, TMEM164, TMEM234, TMEM263, TNFRSF25, TNK2, TNPO2, TONSL, TOP1, TRAPPC12, TRIB2, TRIM14, TRIM26, TRIM3, TRIM32, TRMU, TROAP, TRPV1, TSPOAP1, TSPYL4, TTI1, TUBGCP6, TYMP, UBAP1, UBAP2, UNC93B1, UQCC3, USP2, VKORC1, VWA8, WBP2, WDR20, WDR76, WDR82, WDR90, YEATS2, YIF1A, ZAP70, ZBTB17, ZBTB22, ZC3H18, ZC3H4, ZDHHC5, ZMYM3, ZNF266, ZNF281, ZNF324, ZNF526, ZNF687, ZNF707, ZNF75D, ZNF831

Column: GLIA-74-0-s003.xlsx-TABLE_S7-Unnamed_4
Genes (232): AACS, ABCG1, ADGRD1, ADIPOR2, AHI1, AKR1A1, ANAPC11, ANAPC7, ANGEL2, AP2S1, ARF6, ARFGEF1, ARL15, ARRB1, ATP1B3, ATP6V1B2, ATP6V1C1, ATXN1, AVPI1, BAX, BHLHE40, BICD2, BLOC1S1, BMPR2, BNIP2, BTBD3, C14orf119, C16orf54, CALM1, CALR, CAMK1, CAMKK2, CAPRIN1, CAPZA1, CASP1, CAST, CBL, CCDC127, CCDC88A, CCNL1, CDC27, CHORDC1, CLCN3, CLCN5, CNOT11, CNOT6L, COMMD4, COMTD1, COX6A1, CPEB2, CPEB4, CYB5R4, DAD1, DCTN1, DCUN1D2, DDX17, DDX6, DENND4C, DERA, DERL2, DEXI, DHRS7, DHX29, DMXL1, DNAJC13, DPY19L1, DTNA, ECH1, EIF3F, EIF3L, EPDR1, ETFA, ETNK1, FABP3, FBXO30, GMFB, GNB1, GNB4, GNL2, GPATCH3, GPR180, GREB1, HACD4, HADHB, HCN2, HEXB, HSD17B4, HSD3B7, HSDL1, HSPBAP1, HYI, IGFBP7, INO80D, IST1, JKAMP, KLHL6, KLHL9, KPNA3, LAMP2, LAMTOR4, LEMD3, LEPROT, LILRA2, LIPA, LRRC42, LYSET, LYST, MAN1A2, MARCHF2, MARCHF7, MB21D2, MBP, MCRIP2, MED23, METTL3, METTL5, MGST3, MMUT, MOAP1, MYCBP2, MYO6, NAAA, NABP1, NBEAL1, NCR3LG1, NMB, NPEPPS, NRAS, NUP88, OGFRL1, OSBPL11, PADI2, PCBD1, PEPD, PGP, PIAS2, PIK3CB, PLEKHA3, PLEKHB2, POLR1D, PPM1M, PSMF1, PTGFRN, QTMAN, RAB11FIP2, RAB4A, RAB7A, RAI14, RALA, RAP2A, RAP2C, RBM4, RCBTB1, REPS2, RFK, RGS18, RHOU, RIT1, RNF13, RNF217, RPL36AL, RRAGD, S100A4, SCD, SCP2, SEL1L, SEMA3C, SEPTIN10, SERPINB8, SESTD1, SF3B1, SFMBT1, SFXN1, SH3TC1, SKAP2, SLAIN2, SLC12A9, SLC15A4, SLC25A46, SLC29A1, SLC30A6, SLC35A5, SLC38A2, SLC45A3, SLC52A2, SLC66A1, SLC66A3, SLC67A2, SMAD2, SMIM14, SNAI3, SNAP47, SNX6, SPIN4, SPOPL, SPRY2, SPTBN2, STK24, STT3B, STX7, STXBP3, SUFU, TAF7, TENT4B, THOC7, TIAM1, TLCD3A, TMED7, TMEM147, TMEM192, TRAPPC8, TRIM33, TRMT112, TWF1, UBA5, UBB, UBE2Q2, UQCRC2, UTRN, VPS13C, VPS41, VTI1A, VWF, WAC, WAPL, WDR26, XKR8, XYLT1, YWHAB, ZBTB6, ZFAND5, ZZZ3

Column: GLIA-74-0-s003.xlsx-TABLE_S7-Unnamed_5
Genes (394): AARS1, ABCB9, ABCF2, ABRAXAS1, ABT1, ACAT1, ACBD3, ACTL6A, ADRM1, AGPAT3, AHCY, AIDA, ALDH3B1, ALKBH3, ANAPC16, ANKHD1, ANKRD17, ANXA1, AP1AR, APOC1, APPL1, ARF3, ARFIP1, ARHGAP21, ARL6IP6, ARMC7, ARMCX3, ASCC1, ASNSD1, ATG10, ATG4D, ATL3, ATP1A1, ATP5MF, ATPAF2, B4GALT2, BECN1, BRPF1, BTBD7, C11orf21, C1orf35, C2orf68, CALCOCO2, CAMK1D, CAMSAP1, CAND1, CARMIL1, CARS1, CASP6, CCDC112, CCDC6, CCNB2, CCS, CD52, CDC23, CDC42BPA, CDKN2AIP, CERS2, CERS6, CFAP410, CHP1, CHTOP, CKAP2, CLBA1, CLOCK, COPS3, CPOX, CRNKL1, CTSW, CUL4A, CUTC, CYSLTR1, DCAF15, DCBLD2, DDX28, DDX51, DGCR8, DLEU7, DMAP1, DOLPP1, DPAGT1, DPH3, DST, DYNC1I2, ECT2, EDRF1, EEF1D, EEF2KMT, EIF2B1, EIF2B2, EIF2B4, EIF2S2, EIF3H, EIF4A3, EIF4H, ELP4, ENOPH1, EPM2A, ERAP1, ERCC3, ERGIC1, ERLIN1, ESS2, EVC2, FAM168B, FAM199X, FAM241A, FBXL14, FBXO32, FEM1A, FEM1C, FFAR4, FGD5, FGFR1OP2, FLNA, FLOT2, FOXN2, FRMD4B, FUOM, GANC, GATAD2A, GATM, GFUS, GLOD4, GLTP, GMFG, GMPPB, GNAS, GNPAT, GOLGA7B, GPN2, GRK5, GRK6, GSS, HADH, HDAC3, HELQ, HERPUD1, HHEX, HLCS, HTRA4, IARS2, ICMT, IGF1R, INF2, INSR, INTS7, ITFG2, ITGA3, ITGA6, ITPKB, IVD, JUP, KCNJ1, KCNK6, KCTD10, KCTD5, KDM8, KGD4, KIFBP, KLF10, KLF16, KLHL21, KTN1, LARS2, LDHD, LIN7A, LPP, LTBR, LZIC, LZTFL1, MACO1, MAFK, MAP3K14, MAP7D1, MAX, MBNL2, MBNL3, MCMBP, MCRS1, MR1, MRE11, MRPL41, MRPS14, MRTFB, MSH6, MT-ATP6, MT-CO1, MT-CO3, MT-ND1, MT-ND2, MT-ND4, MTFR1L, MTMR1, MTRF1L, NAA38, NAV1, NCLN, NCOA3, NCOA7, NDUFA2, NDUFAF1, NIPA1, NLRX1, NONO, NREP, NRGN, NSMAF, NUBP1, NUP205, OGT, ORMDL2, OTULIN, P2RX7, PAQR3, PAQR5, PARP4, PAXBP1, PCNX2, PELI1, PGAM1, PGM1, PHKA2, PLCD1, PNPLA7, POLRMT, POMK, PPARG, PPIA, PPP2R5A, PREB, PRKCB, PRKX, PRR14L, PSME3IP1, PSME4, PTGR3, PUF60, PYGB, RAB11FIP4, RAB27A, RAB3GAP2, RAB6A, RCOR1, RECQL, RELL1, RHOBTB2, RNASEH2C, RNF113A, RNF220, RNH1, RPL22L1, RPL34, RPL38, RPL8, RPP30, RPP38, RPRD2, RPS15, RPS15A, RPS5, RPS6KA4, RPS6KB2, RPS6KC1, RPUSD1, RSRP1, RSU1, RTN4R, RTTN, RXRB, SAE1, SAMD4A, SATB2, SDF2L1, SEC22C, SEC23A, SERP1, SGMS2, SGTB, SH3YL1, SLC12A8, SLC24A4, SLC35A2, SLC38A12, SLC38A9, SLC39A3, SLC6A6, SLF2, SMC2, SMG8, SMIM12, SNF8, SNRK, SNRPG, SORT1, SRBD1, SRRD, SS18, SS18L1, SSBP4, ST6GALNAC4, STAC2, STARD3NL, STIM1, STK32C, STX18, SUCNR1, SUMO1, SURF6, TARS3, TATDN2, TBC1D15, TBC1D17, TBC1D4, TCAF1, TCEANC2, TCP11L2, TEF, TEX2, TFCP2L1, TGFBRAP1, TGIF2, THOC3, THRA, THUMPD3, TIMCC, TM9SF1, TMED9, TMEM131L, TMEM167A, TMEM222, TMEM258, TMEM44, TMEM70, TMF1, TMT1A, TP53I11, TPGS1, TRABD, TRAK1, TRAPPC2L, TRIM47, TRIM65, TSPAN17, TST, TSTD2, TTC39C, TTLL3, UBE2R2, UBE3D, UBFD1, UBL4A, UBTD1, UCHL1, UFL1, UFSP2, UQCC2, USP39, USP45, USP5, UXT, VIRMA, VPS26B, VPS28, VTI1B, WDR1, WDR46, WDR47, XRN2, YBX1, ZBTB43, ZBTB47, ZC3H10, ZDHHC3, ZFYVE21, ZKSCAN3, ZKSCAN5, ZNF184, ZNF24, ZNF263, ZNF302, ZNF318, ZNF436, ZNF460, ZNF525, ZNF627, ZNF649, ZNF652, ZNF667, ZNF700, ZNF706, ZNF75A, ZSCAN22, ZSWIM7

Column: GLIA-74-0-s003.xlsx-TABLE_S7-Unnamed_6
Genes (301): ACAA2, ACYP2, ADGRA3, ADISSP, ADSL, AEN, AGFG2, AGO3, AKR7A2, ALG2, ALG5, ANAPC1, ANKRD36C, ANO6, AP4B1, ARL2BP, ARMH1, ARPC2, ASAP2, ASH2L, ATG4A, ATP5F1E, ATP6V0E2, AURKAIP1, BAMBI, BCCIP, BCDIN3D, BLTP2, BMP1, BRCC3, C12orf43, C2orf69, C9orf78, CA11, CAAP1, CAPN5, CARD8, CASS4, CCND3, CDK17, CENPB, CENPO, CEP57L1, CEP76, CFAP20, CHCHD7, CHIT1, CIAO3, CKB, CLINT1, CMTM1, COL8A2, COPS5, COTL1, COX11, CRCP, CRYZL1, CSE1L, CTSK, CTU2, CUL3, DALRD3, DBR1, DCAF8, DDIAS, DDX20, DDX46, DDX54, DKC1, DLG1, DMAC2, DNAJC15, DPH2, DPY19L3, DUS3L, DUSP11, E4F1, ECPAS, EDEM3, EEF1A1, EEF1B2, EIF3B, EIF5B, ELP6, ENTREP1, ERCC8, FAM8A1, FBXL15, FBXW8, FIBP, FIS1, FTCDNL1, FYB1, GALK1, GBA2, GCC2, GINS1, GLE1, GMPS, GNL3L, GOLIM4, GOT1, GPAT2, H2BC12, HAUS3, HDDC2, HIKESHI, HMOX2, HNRNPAB, HRAS, HSPA4, IDE, IFI35, IGFBP6, IRF1, ITCH, JADE1, KDM1A, KIF1B, KLHDC2, KLHL15, KLHL8, KRCC1, KRT17, LARGE1, LCP1, LRRC8A, LSM10, LYPLAL1, MAOB, MAP4K5, MARVELD1, MBD2, MCCC1, MCM9, METTL17, METTL4, MEX3B, MIX23, MPC1, MPHOSPH10, MPHOSPH9, MRM3, MRPL1, MRPL10, MRPL24, MRPL58, MRPL9, MZT2B, NACC2, NDC1, NDUFAB1, NDUFB10, NDUFS8, NELFE, NFYA, NKAPD1, NOL10, NOP14, NOP58, NSA2, NUDT21, NUP107, NUP43, OGFOD3, OXA1L, OXNAD1, PARP2, PCBP2, PCGF6, PCMT1, PDP2, PEMT, PFAS, PHIP, PIBF1, PIK3C3, PLEKHF1, PNRC2, POLR1E, POMGNT1, PPP1CA, PPP1CB, PPP1R12B, PPP1R13B, PPP1R16A, PPP2R1A, PPP3R1, PRDX2, PRDX4, PREPL, PRKAB1, PRMT3, PRPF38B, PRPS2, PSMA4, PSMB6, PSMD5, PSME2, PSMG3, RACK1, RALY, RANBP1, RAP1GDS1, RBBP4, RBM12B, RBM17, RBM28, RBX1, RCC1, RETREG1, RFT1, RNF125, RNF41, RPA2, RPAIN, RPL18, RPL30, RPL41, RPL6, RPL7, RPL7L1, RPLP0, RPS12, RPS19BP1, RUVBL1, SAR1B, SCRIB, SDE2, SDSL, SELENOI, SHROOM4, SHTN1, SIVA1, SKIC3, SLC20A2, SLC35F2, SLX9, SMC3, SMIM13, SNAPIN, SNRPA1, SNU13, SOX4, SRP54, SSRP1, STAT1, SUCLG2, SUMF2, SYNC, SYNJ2, TBL3, TCTA, TDRD7, TENT4A, THNSL1, THOC5, THUMPD1, TIMM10B, TIMM17B, TM4SF19, TM7SF3, TMEM208, TNFRSF10C, TNNT1, TOR1B, TPI1, TRIM35, TRIP11, TRMT11, TRMT1L, TSPAN32, TSR3, TTC14, TTF2, TUBA1B, UBE2E2, UBE2G2, UBE2L6, UBE2V2, UBR7, UGGT1, URM1, USP25, USPL1, VPS29, VPS51, XYLB, YARS2, ZBTB10, ZBTB11, ZDHHC24, ZFAND2B, ZMYM6, ZNF202, ZNF568, ZNF7, ZNF791, ZNF814, ZNF850, ZNHIT6

Column: GLIA-74-0-s003.xlsx-TABLE_S7-Unnamed_7
Genes (678): ABCC10, ABCD4, ABHD15, ABLIM3, ACADVL, ACAP1, ACIN1, ACLY, ACVRL1, ADAMTSL4, ADAP2, ADCK5, AGAP2, AGO2, AGRN, AGTRAP, AHNAK2, AKAP8L, AKT1S1, AKT2, ALDH4A1, ALG12, ALOX5, AMBRA1, ANKFY1, ANKMY1, ANKRD11, ANKRD42, ANKRD52, ANKRD54, ANPEP, ANTXR2, AP1G2, AP5Z1, APBA2, AQP9, ARAP1, ARHGAP25, ARHGAP26, ARHGEF1, ARHGEF11, ARHGEF18, ARID1A, ARL11, ARRDC1, ARSA, ASXL2, ATF6B, ATG16L2, ATG7, ATP8B2, ATP8B4, ATXN2, ATXN2L, ATXN7L2, AURKB, AUTS2, AVIL, B3GALNT1, B4GALT5, BAG6, BAHD1, BAZ2A, BCL11B, BCL2L12, BCL9L, BCLAF3, BEX3, BIN2, BIRC5, BRD2, BRD3OS, BSDC1, BTK, BTN2A1, BTN2A2, C1QA, C1QC, C3, C5AR2, CAPN10, CARD11, CARM1, CCDC120, CCDC134, CCDC142, CCDC93, CCHCR1, CCL13, CCL2, CCL7, CCR1, CCR7, CD14, CD209, CD276, CD300E, CD3D, CD4, CD5, CD6, CD86, CD8A, CD93, CD96, CDC20, CDC25B, CDIP1, CDK2, CEBPD, CENPE, CENPF, CEP170B, CEP89, CH25H, CHD3, CHTF18, CIC, CIDEB, CIMAP1B, CLASRP, CLDN7, CLEC2B, CLIC1, CLIP1, CLK2, CLSTN1, CLSTN3, CMIP, CNDP2, CNN2, CNTRL, COG1, COLEC12, COLGALT1, COPE, COPG1, COPS7A, CORO1A, CREB3, CREB5, CREBBP, CRELD2, CRTC1, CRTC2, CSF1R, CSK, CSNK1G1, CTSC, CUX1, CXCL2, CXXC1, CYB5R3, CYBC1, CYFIP2, CYRIA, DCAF5, DCTN5, DCUN1D3, DDX24, DDX39A, DDX55, DEF6, DENND1C, DENND2B, DENND4B, DENND5A, DGKD, DGKZ, DIP2A, DLC1, DLG4, DNAH1, DNAJC16, DNAJC4, DNMT1, DPP9, DRC4, DROSHA, DTNB, DUS2, DUSP16, EFEMP2, EGR1, EHD4, EHMT1, EIF4G3, ELMO1, ELMO2, ENGASE, ENPP2, EP400, EPB41, EPB41L3, EPS8, ERCC1, ERF, ERI3, ERICH1, ERMAP, ERP44, ESPL1, ETFB, ETS1, EWSR1, EXOC4, EYA2, FAH, FAM120B, FAM124A, FAM168A, FAM193B, FAM20A, FAM50A, FANCD2, FANCG, FBRS, FBXL19, FBXL20, FCGR3A, FCMR, FCN1, FGD3, FHIP2B, FJX1, FKBP11, FLCN, FN1, FOLR2, FOXJ2, FOXM1, FOXP4, FOXRED2, FPR2, GAB3, GAK, GALM, GAPDH, GARRE1, GATD1, GBF1, GBGT1, GCNT2, GGA3, GIMAP6, GMIP, GNA15, GNLY, GOLGA1, GOLGA8A, GOLPH3L, GPR132, GPR84, GRIN2D, GRINA, GSDMB, GTF2F1, GTPBP1, H2AC20, H2AJ, HCK, HDAC6, HERC1, HGS, HIVEP2, HLA-A, HMG20A, HMG20B, HNRNPL, HSPA1B, HUWE1, ICAM2, IER2, IFI27, IFNGR2, IFT122, IFT140, IGHMBP2, IL16, IL6, INCENP, ING4, INTS11, ITGA5, ITK, ITPR2, JMY, KAT6B, KDM4C, KIFC3, KLF6, KLHDC4, KLRD1, KMT2A, KMT2D, KNDC1, KRABD3, KREMEN1, KSR1, LBH, LCK, LEF1, LENG8, LFNG, LGALS3BP, LILRB2, LRCH4, LRMDA, LRRC14, LRRC25, LRRC27, LSS, LTBP4, LY9, LYN, MAML1, MAN2C1, MAP3K10, MAP4K2, MAP7, MAPK1IP1L, MAPK8IP3, MAPRE2, MARCHF9, MAVS, MBD6, MCM4, MDC1, MDM4, MECP2, MED12, MED15, MED24, MEPCE, MKNK2, MLXIP, MMP19, MORC2, MOV10, MPEG1, MRI1, MRNIP, MROH1, MRPL28, MSRB2, MTHFSD, MTNAP1, MTSS1, MUS81, MVB12B, MYL12A, MYO15B, MYO1C, NACC1, NAV2, NBPF3, NCAPG, NCKIPSD, NCOR2, NDOR1, NDUFA3, NECTIN4, NFATC2, NOD2, NOL4L, NPHP4, NRF1, NRM, NRP2, NRROS, NSUN4, NUDC, NUMA1, NUP214, NUP50, NUP58, OGA, OLFML2B, ORC3, OSBPL7, OSCAR, OSM, P2RY6, PACS1, PALLD, PBX2, PCK2, PCNX3, PCSK7, PDE4B, PDE8A, PDGFB, PEAK1, PER1, PFKFB4, PFKL, PFKM, PGGHG, PHACTR2, PHAF1, PHC1, PHC2, PHF21A, PI4KB, PID1, PIGG, PIKFYVE, PILRA, PIP4K2A, PISD, PITPNA, PKD1, PLAUR, PLCG1, PLEKHO2, PLK1, PLP2, PLXNA3, PNP, POFUT2, POGZ, POLG, POLQ, POM121, PPBP, PPIL2, PPOX, PPP2R5D, PPP4C, PRKCH, PRKD2, PRMT2IP, PRMT7, PROCR, PRR12, PRR5L, PRSS36, PSMD9, PTDSS2, PTGS1, PUDP, PWWP2B, QPCTL, RAB1B, RAB40C, RAB8A, RABL6, RACGAP1, RAD54L2, RAD9A, RANBP3, RASAL3, RASGRP2, RASSF7, RBIS, RBMX2, RBPJ, RCC2, RELA, RESF1, RFC4, RFX1, RFXANK, RHOH, RIC1, RIMS3, RIN1, RING1, RIPK3, RMND5B, RND3, RNF135, RNF213, RNF214, RNF26, RNF8, RNPC3, RNPS1, RPS27, RTL6, RUBCNL, RUNX1, RUSC2, S100A9, S100B, S1PR1, SACK1H, SAMD1, SAMD4B, SAMSN1, SAP30BP, SARM1, SBF1, SCAPER, SCMH1, SCYL1, SEC16A, SEC31A, SEC61B, SECTM1, SELENOW, SELL, SEMA4B, SEMA4C, SEMA4D, SENP7, SEPTIN1, SEPTIN6, SERPINB1, SERPINB9, SERPING1, SETD1B, SETD5, SF3B4, SGTA, SH2B1, SH3BP2, SH3RF1, SHKBP1, SIDT2, SIGLEC1, SIK3, SIN3A, SIN3B, SIPA1, SIRPA, SIRPB2, SLA2, SLC11A1, SLC16A3, SLC25A23, SLC25A37, SLC26A6, SLC2A1, SLC31A2, SLC35E2B, SLC35H1, SLC8A1, SLFN12L, SLFN13, SMARCAL1, SMARCD3, SMPD1, SMURF1, SMYD4, SNRNP70, SNRPC, SP100, SPACA6, SPATA2, SPC24, SPEN, SPOCK2, SPP1, SPRYD3, SPTLC2, SRRM1, SRRM2, SRSF4, STAC3, STAT3, STAT4, STK10, STK11IP, STK4, STMN1, STX17, STX5, SUGP2, SUN1, SUV39H1, SVBP, SYNE2, SYT17, SYVN1, TACC3, TAGLN, TARBP2, TBC1D10A, TBC1D24, TBC1D25, TBCD, TC2N, TCF25, TCF7, TCN2, TDRKH, TEP1, TGM2, THAP4, THRAP3, TK2, TLN1, TLR2, TM9SF4, TMEM106A, TMEM120A, TMEM176A, TMEM214, TMEM39A, TMEM9, TMUB2, TNFAIP2, TNFRSF11A, TNFRSF1A, TNFSF13, TNIK, TNPO3, TNRC6B, TOB2, TOP2A, TP53BP2, TPCN1, TPRG1, TPX2, TRAPPC14, TREM1, TRIM11, TRIM27, TRIM8, TRMT5, TRPC4AP, TRPM4, TSC2, TSHZ3, TSR2, TUBA1C, TXK, TYK2, UBE4A, UBN2, UBQLN2, UBR4, UBXN1, UNC13D, USF1, USP19, USP22, USP36, USP37, USP4, VAMP2, VANGL1, VASP, WDR62, WLS, WNK1, WWC2, WWOX, XPO6, XRN1, YES1, YJU2B, ZBTB20, ZC2HC1A, ZC3H12D, ZDHHC8, ZEB2, ZFHX2, ZFP36, ZKSCAN4, ZMYND8, ZNF160, ZNF251, ZNF282, ZNF335, ZNF394, ZNF449, ZNF467, ZNF496, ZNF512B, ZNF574, ZNF668, ZNF70, ZNF740, ZNF875, ZSCAN25, ZXDC
